Paper: PMC5703746
Source: Rummagene, which extracts columns of genes from supplementary tables. Genes are given as human symbols even where the study used another organism, and not in the table's order.

Column: Table1.XLSX-ST1_targetgenes-Gene_1
Caption: CA, USA according to the manufacturer's instructions. Targeted genes are listed in Supplemental Table **ST1**  Click here for additional data file
Genes (109): NR1I2, UGT2B15, CBR3, ITGB3, GP1BA, VDR, CYP2C9, UGT1A1, F2, SULT1A2, GP5, NQO1, PPARG, ACE, UGT1A10, CYP2B6, LPA, F8, CYP3A5, BMAL1, CYP4F11, PON2, PROZ, KLKB1, CETP, NR1D1, CYP11B2, ADH1C, CYP4F2, CYP2A7, NR1I3, XDH, LPL, CYP2A6, CYP2C19, CYP2D7, CYP4F12, ADH1B, F9, CYP1B1, GP9, F12, PON3, SERPINA10, GGCX, LDLR, NR1H4, F3, CYP2F1, ALDH1A1, ADH7, FMO1, CYP2J2, CYP2C18, SELP, ADH1A, ADRB1, SCUBE1, ADRB2, F7, F11, F13B, FMO2, F13A1, PON1, SULT2B1, SULT4A1, CYP3A4, FMO4, FMO5, PROC, PROS1, UGT1A3, P2RY1, CYP3A43, F5, ABO, UGT1A4, UGT1A6, RHO, CBR1, CYP2C8, UGT1A9, SULT1A1, F10, FGB, CYP1A2, CYP2D6, VKORC1, KCNJ6, PPARD, PPARA, FMO3, UGT2B7, CYP2E1, P2RY2, CYP1A1, FTO, ALB, TPMT, ITGA2, COMT, P2RY12, GP6, SV2B, CYP3A7, PTGS1, APOE, PTGS2

Column: Table1.XLSX-ST1_targetgenes-Unnamed_15
Caption: CA, USA according to the manufacturer's instructions. Targeted genes are listed in Supplemental Table **ST1**  Click here for additional data file
Genes (107): CYP2C19, SV2B, PPARD, CYP3A5, ADH1C, UGT1A6, FMO5, PROS1, BMAL1, SGK1, NR1D1, CYP2C18, UGT1A5, CYP2B6, SERPINA10, CYP2J2, UGT1A10, CYP3A4, F3, VKORC1, CYP2A7, FMO2, CYP2C8, CYP2C9, KLKB1, P2RY12, FTO, ADRB1, ABO, UGT1A3, F13B, ACE, FMO3, NR1I3, CBR3, CETP, ALDH1A1, ITGB3, CYP4V2, CYP2F1, FMO4, NR1H4, COMT, CYP4F2, F11, PPARG, UGT2B7, CBR1, ALB, GP1BA, CYP2E1, SULT2B1, F10, PPARA, GP6, P2RY2, APOE, GP5, TPMT, LDLR, UGT1A7, NQO1, PON1, CYP3A7, F7, UGT1A8, UGT1A1, NR1I2, PROZ, CYP1A2, LPA, LPL, UGT2B15, CYP1B1, GP9, CYP4F11, SULT1A2, SELP, F2, SULT1A1, ADH1A, PON3, SULT4A1, CYP3A43, GGCX, ADH7, XDH, VDR, KCNJ6, ADH1B, F8, CYP2D6, CYP4F12, F5, CYP2A6, FGB, UGT1A4, CYP1A1, F9, P2RY1, CYP11B2, UGT1A9, FMO1, PROC, ITGA2, SCUBE1, PON2

Column: Table1.XLSX-ST1_targetgenes-Unnamed_16
Caption: CA, USA according to the manufacturer's instructions. Targeted genes are listed in Supplemental Table **ST1**  Click here for additional data file
Genes (105): CYP4V2, FMO1, ITGB3, SULT1A1, SULT2B1, UGT2B15, APOE, PON2, FMO2, VKORC1, F5, GP5, ADH7, PON3, F11, CYP2E1, ACE, CYP11B2, CYP2D6, FTO, LDLR, CYP4F2, VDR, FMO5, KLKB1, SULT4A1, NQO1, CETP, ABO, ALDH1A1, P2RY1, LPA, CYP2C9, CBR1, KCNJ6, XDH, TPMT, F7, CYP3A43, CYP3A7, CYP2J2, GGCX, CYP2A6, CYP1A2, ADH1B, ITGA2, F2, UGT1A7, BMAL1, NR1H4, LPL, F8, FMO4, GP9, P2RY2, CYP3A5, FGB, ADRB1, FMO3, F3, CYP1B1, PROZ, PON1, PROS1, PROC, CYP4F11, UGT1A4, CBR3, SV2B, NR1D1, PPARD, ADH1C, UGT1A9, F9, SULT1A2, CYP3A4, SCUBE1, PPARA, GP1BA, ADH1A, ALB, CYP2F1, NR1I2, CYP2C8, NR1I3, CYP1A1, CYP2C19, UGT1A1, SERPINA10, F10, P2RY12, CYP2C18, SELP, COMT, UGT1A10, CYP2B6, GP6, UGT2B7, UGT1A6, F13B, PPARG, CYP4F12, UGT1A8, CYP2A7, SGK1

Column: Table1.XLSX-ST3_NGSdata-GENE
Caption: CA, USA according to the manufacturer's instructions. Targeted genes are listed in Supplemental Table **ST1**  Click here for additional data file
Genes (112): CYP2C8, CETP, PROS1, ALDH1A1, F2, CYP2F1, CYP4F2, F11, F13B, FMO2, FMO5, CYP2C9, FGB, TPMT, CYP27B1, PPARD, ADH7, PROC, CYP3A4, ABO, P2RY12, GP1BA, PPARG, BMAL1, SELP, GP6, CYP4F12, FTO, VKORC1, UGT1A6, CYP2D6, F12, P2RY1, UGT2B7, NR1D1, P2RY2, CYP1B1, FMO1, CYP2E1, CYP4F11, F5, F9, CYP3A7, LPA, GP9, CYP3A5, XDH, ADH1C, ADRB2, CYP2A7, UGT1A5, CYP2A6, SULT1A2, NR1I3, KLKB1, F13A1, UGT1A8, SERPINA10, CYP4V2, CBR1, ITGB3, GP5, F10, UGT1A1, LDLR, APOE, UGT1A7, CBR3, UGT1A4, ADH1B, ALB, ADRB1, NR1I2, SULT1A1, F7, SV2B, ADH1A, GGCX, F8, PON3, CYP1A2, NR1H4, FMO4, UGT1A10, UGT1A9, CYP2C19, PON2, SGK1, CYP1A1, KCNJ6, CYP11B2, LPL, FMO3, CYP3A43, PROZ, CYP2B6, ACE, ITGA2, NQO1, PPARA, SCUBE1, CYP2C18, CYP2J2, SULT4A1, UGT2B15, SULT2B1, VDR, CYP11B1, COMT, UGT1A3, PON1, F3

Column: Table1.XLSX-ST3_NGSdata-GENEID
Caption: CA, USA according to the manufacturer's instructions. Targeted genes are listed in Supplemental Table **ST1**  Click here for additional data file
Genes (110): CYP1B1, CBR1, PON2, ITGB3, UGT2B7, ACE, F13A1, UGT2B15, CBR3, SELP, LDLR, F10, CYP2A6, KCNJ6, CYP4V2, GGCX, CYP1A2, XDH, ALDH1A1, CYP2F1, PPARG, SERPINA10, CYP2D6, F12, ITGA2, F3, CYP2C18, SV2B, ADRB1, CYP3A7, VDR, PROS1, CYP2A7, CYP27B1, FMO5, F11, COMT, CYP1A1, FGB, PON3, ADH7, PPARA, LPA, PON1, CYP2C19, P2RY12, UGT1A8, UGT1A4, PPARD, GP1BA, CYP2B6, ADH1B, APOE, NR1H4, ADH1C, F8, GP5, NR1I2, TPMT, VKORC1, UGT1A6, GP6, FMO2, SCUBE1, ABO, FMO1, F5, CYP11B2, SULT1A2, CETP, CYP11B1, SULT1A1, FMO3, KLKB1, CYP2J2, CYP3A5, SULT4A1, P2RY1, NR1I3, CYP4F11, UGT1A7, ADRB2, UGT1A1, CYP2C8, UGT1A9, SULT2B1, CYP4F2, ALB, PROC, F2, F13B, F7, FTO, CYP2C9, NR1D1, SGK1, CYP3A4, NQO1, CYP3A43, CYP4F12, CYP2E1, FMO4, BMAL1, GP9, PROZ, ADH1A, LPL, UGT1A10, F9, P2RY2

Column: Table1.XLSX-ST4_HWE-Gene
Caption: CA, USA according to the manufacturer's instructions. Targeted genes are listed in Supplemental Table **ST1**  Click here for additional data file
Genes (11): GP1BA, LPL, CYP4F11, TPMT, CYP4F12, NQO1, SULT1A1, PPARD, NR1D1, CYP3A43, CETP

Column: Table1.XLSX-ST5_FST-GENE
Caption: CA, USA according to the manufacturer's instructions. Targeted genes are listed in Supplemental Table **ST1**  Click here for additional data file
Genes (305): VAMP8, F8, ACVR1, NRXN3, CYP4F11, LRIG1, SERPINA10, UGT1A4, SCUBE1, CYP1B1, NR1D1, CASR, NMT2, DGKG, NUP58, TMEM132B, NR1H4, CFI, LMTK2, ALK, CSRP1, UGT1A7, P2RY12, GNAI2, FBF1, FMO5, MED12L, PRSS53, CYP2A7, CYP1A1, GRM8, KCNH7, ROPN1L, MCC, GRID2, PPP4R4, TEAD4, PROS1, RNFT2, SGF29, UGT1A1, HERC6, ACVR1B, PPARD, ZBTB20, SULT1A1, CYP2E1, CBR1, CYP2A6, CYP11B1, XPO4, THADA, GRIA1, EFCAB13, PCDH15, SUSD5, PTGS2, MAB21L2, CTNNA2, CYP4V2, GREM2, JUN, F7, CYP2C19, MRPL38, XDH, CLEC1A, ADH7, INPP4B, PTPRD, UTRN, PCID2, SLC9A9, RHOJ, NPAS3, CACHD1, DACH1, KLKB1, ARHGAP10, PON3, UGT1A5, MECOM, LGR4, AVL9, FGF14, PAWR, UNC5D, ARVCF, ADRB1, VWA3B, MFSD6, FMO3, BMAL1, MCCC1, CYP3A7, MICAL2, JAK1, APLP2, SCIN, MRPS22, CNTN1, DRD2, GPC5, EBF3, CYP3A5, PPARA, MYLK, VDR, CYP2D7, PFN3, MEIS2, ACE, COL23A1, F13A1, GPD2, KYNU, IGSF21, CPNE8, CYP11B2, CYP2D6, CACNA2D3, UGT1A6, PUS10, SULT1A2, ANK3, NEGR1, CADM2, ITGA2, PRICKLE2, ANK2, CYP2C8, EPHA6, RNF167, KIF26B, CHD1L, TDP1, UBE2J2, PDE11A, CYP4F12, PRKCE, FADS2, UPP2, KBTBD7, ANTXR1, SYCE1, LIMCH1, VKORC1, GRM7, NRG3, TBC1D15, CSMD3, CTNNA3, CYP2C9, CIROZ, ADH1B, CYP2B6, TEX36, UGT1A3, NEK7, HDAC9, FMO1, ZNF160, GPHN, FBXL7, PRKN, TPMT, CYP27B1, RBM19, GTF2H5, NAV2, TEDC1, TUSC3, SLC30A9, FAHD2B, TMTC2, ALDH1A1, CCDC152, CSMD1, GNA14, VSNL1, LMLN, ALB, GP9, SPAG16, MXD1, SULT4A1, TAFA4, OIT3, DLG2, SV2B, MFAP3, CYP2J2, RHO, PLXNA4, CDH12, TSPAN18, NKD2, UGT1A9, CYP2C18, CYP2F1, PTK2, ADRB2, SELENOP, SGCD, ITGB3, COL21A1, APOE, LSAMP, F9, P2RY2, ITPR2, CBR3, FGB, SLIT3, KCNJ6, NCKAP5, PPARG, IL4, NR1I2, F2, PROZ, CYP4F2, BBS9, FAM186A, EGLN3, LCP1, CHAT, GP6, PRKCH, GALNT18, KIAA1549, MLLT3, ADH1A, GMNN, RMDN2, UGT1A8, LRRC63, KIRREL3, SGK1, PARD3B, NQO1, F3, LIN7A, ADH1C, F12, P2RY1, LYPD6, PON2, DCAF5, CAMK2G, ABO, CDH10, PROC, CYP3A43, FUNDC2, LPA, CNTNAP2, F5, FMO4, GML, UGT1A10, COMT, UGT2B15, GP5, MPP7, SLC25A11, TOMM40L, PTGS1, FAM110A, PPP3CA, FTO, RPGRIP1L, CYP3A4, TTC6, FMO2, NR1I3, PRMT3, SULT2B1, PRKAB2, TBC1D4, LPL, F11, GGCX, RNF217, LMNTD1, GP1BA, HIPK2, PON1, SLC6A13, F13B, LDLR, AMOTL1, CYP1A2, UGT2B7, SFPQ, CLVS1, EDAR, OR2L3, KCNH6, SELP, CETP, F10, SLC5A12, CLCF1, AP5M1

Column: Table1.XLSX-ST6_MAF-GENE
Caption: CA, USA according to the manufacturer's instructions. Targeted genes are listed in Supplemental Table **ST1**  Click here for additional data file
Genes (107): PROZ, NR1I3, CYP1A1, UGT1A3, FTO, SGK1, CYP2C18, CYP11B2, NQO1, SULT1A1, GGCX, CYP2B6, GP5, NR1I2, F9, ADH1C, SULT1A2, SCUBE1, CYP4F11, ADH1B, CYP2C9, FMO1, F7, NR1H4, KCNJ6, LPL, CYP2A7, UGT1A9, FMO5, ADRB1, CYP27B1, F11, LDLR, ACE, TPMT, F8, F13B, CYP3A4, CYP3A7, NR1D1, PPARA, UGT1A1, P2RY1, UGT1A10, UGT1A5, FMO2, UGT1A8, FMO3, ADH7, XDH, CYP2C19, SV2B, F5, PON1, KLKB1, SULT2B1, CYP2F1, PPARD, P2RY2, UGT1A4, CYP2J2, CBR3, PROS1, PON2, COMT, APOE, ALDH1A1, UGT1A7, VKORC1, P2RY12, FMO4, LPA, UGT2B15, CYP3A43, ITGB3, UGT1A6, CYP1A2, GP6, F2, GP9, ALB, FGB, UGT2B7, CYP3A5, PPARG, PON3, GP1BA, CYP4F12, F3, CETP, CYP4V2, BMAL1, PROC, CYP2D6, ADH1A, CBR1, SULT4A1, CYP2A6, VDR, SELP, CYP2E1, CYP2C8, F10, CYP4F2, ITGA2, CYP11B1, SERPINA10

Column: Table1.XLSX-ST7_PostProb_DIC-Unnamed_0
Caption: CA, USA according to the manufacturer's instructions. Targeted genes are listed in Supplemental Table **ST1**  Click here for additional data file
Genes (116): F7, CYP11B1, PARD3B, UGT1A8, CYP2C18, CYP11B2, ADRB1, ADRB2, CYP4V2, SULT4A1, P2RY12, SULT1A1, CYP3A4, F3, CBR3, GP1BA, CBR1, VKORC1, SLC25A11, FAM110A, NR1D1, PPARD, UGT1A10, ZNF160, F11, RHO, UGT1A7, UGT1A6, UGT2B15, VDR, CYP2C19, CYP4F12, F8, FMO4, ALDH1A1, GP6, TPMT, F13B, F5, ADH1A, PROZ, CYP2A6, CYP2F1, GP5, SULT2B1, F12, CYP27B1, FMO3, UGT1A4, GGCX, F9, XDH, KCNH6, CYP1A2, LPA, UGT1A5, NQO1, P2RY1, ADH1B, CYP2E1, PROC, APOE, SLC5A12, LPL, CYP2D6, LDLR, CYP4F11, CYP4F2, PON1, PPARG, CYP3A5, CYP2D7, SCUBE1, CETP, GRM8, F13A1, FTO, CYP2C8, KCNH7, ABO, CYP3A7, KCNJ6, CYP3A43, ALB, CYP2A7, SULT1A2, FMO5, UGT1A3, CYP2J2, SELP, FMO2, UGT2B7, FBF1, CYP2C9, P2RY2, CYP2B6, NR1I2, ADH7, BMAL1, ACE, FGB, COMT, CYP1B1, SLC9A9, PON3, SERPINA10, PPARA, PON2, FMO1, NR1I3, ADH1C, NR1H4, PROS1, F2, F10, GP9

Column: Table1.XLSX-ST7_PostProb_DIC-Unnamed_16
Caption: CA, USA according to the manufacturer's instructions. Targeted genes are listed in Supplemental Table **ST1**  Click here for additional data file
Genes (15): P2RY2, CYP4F12, CETP, SULT1A1, F10, F13B, VKORC1, SELP, LPA, F8, PROS1, FMO3, PON1, UGT1A4, FMO2

Column: fphar-08-00863.nxml--Gene
Caption: We analyzed allele frequency variation for **3**  Novel and known variants on relevant pharmacogenes at MAF > 5%UGT1A10UGT2B7CYP2C19CYP2C9CYP2C8SULT1A1NOVEL VARIANTSGeneF5F10SULT1A2CYP3A5CYP3A4CYP2E1CYP1A2CYP4F2CYP2B6CYP2D6NQO1
Genes (17): UGT2B7, CYP3A5, CYP4F2, SULT1A1, CYP2C9, CYP2C19, SULT1A2, CYP1A2, CYP3A4, NQO1, F5, CYP2B6, CYP2C8, F10, CYP2D6, UGT1A10, CYP2E1
